Paper: PMC11230182
Source: Rummagene, which extracts columns of genes from supplementary tables. Genes are given as human symbols even where the study used another organism, and not in the table's order.

Column: media-1.xlsx-Supplementary_table_chemprop_ta-Gene_symbol; media-1.xlsx-Supplementary_table_chemprop_me-Receptor
Genes (29): HTR1B DRD1 DRD3 HRH4 HTR7 ADRA2B HTR1D ADRA1B CHRM4 HRH1 HTR2C ADRA1D CHRM2 CHRM3 ADRA2A ADRA2C HRH3 HTR6 HTR2B HTR4 CHRM5 ADRB1 DRD4 DRD2 HTR1A HTR2A CHRM1 ADRA1A ADRB2
